Paper: PMC8144472
Source: Rummagene, which extracts columns of genes from supplementary tables. Genes are given as human symbols even where the study used another organism, and not in the table's order.

Column: DataSheet1.docx-1-Target_genes
Caption: Click here for additional data file
Genes (20): ACHE ADRA2A ADRB2 AR CALM3 DRD2 ESR1 ESR2 F7 KCNH2 NCOA2 NOS2 NR3C2 PGR PRSS1 PTGS1 PTGS2 RXRA SCN5A TOP2A
